Source: Rummagene, which extracts columns of genes from supplementary tables. Genes are given as human symbols even where the study used another organism, and not in the table's order.

Genes (40): ACTA1, CLDN1, JAM3, CDX1, TCF7, ACTB, MYL12A, OCLN, TCF7L2, CLDN4, NKX2-1, LEF1, MTDH, TJP3, YBX3, TJP2, WNK4, MYL6B, SNAI1, TCF7L1, AFDN, TJP1, ITGB1, CDX2, CLDN11, ACTC1, CAV1, MYL12B, NECTIN1, F11R, CLDN7, CLDN2, ACTA2, SP1, JAM2, MYL9, CLDN5, CLDN8, CLDN18, CLDN3
Column: 41598_2019_Article_39401.nxml--Gene_Symbol
Caption: implicated in the maintenance of TJs, a commercially available PCR array was utilized (Fig. **1**)  Differential expression of TJ genes under different experimental conditions is shownAZTPACTA1ACTA2ACTBACTC1CAV1CDX1CDX2CLDN1CLDN11CLDN18CLDN2CLDN3CLDN4CLDN5CLDN7CLDN8CSDAF11RITGB1JAM2JAM3LEF1MLLT4MTDHMYL12AMYL12BMYL6BMYL9NKX2-1OCLNPVRL1SNAI1SP1TCF7TCF7L1TCF7L2TJP1TJP2TJP3WNK4

Paper: PMC6391397
